Paper: PMC11464510
Source: Rummagene, which extracts columns of genes from supplementary tables. Genes are given as human symbols even where the study used another organism, and not in the table's order.

Column: 41598_2024_75115_MOESM1_ESM.xlsx-Table_2-Supplementary_Table2_Total_of_1661_genes_were_identified_in_the_blue_brown_red_and_turquoise_modules
Genes (1656): NOD2 LRRC25 SH3RF1 USP49 OTC CPVL NOP58 VAMP8 PDZRN4 LTBR GRINA CFDP1 SF3B4 ALDH9A1 CLASP2 LOXL1 MPP1 MRPL32 LIPT1 HSD17B12 ABCD1 RAB31 PTPN21 SGPP1 TMEM79 TYROBP PELI2 ACAA2 BNIP3 DHX38 SLC4A7 CADM2 PHLDA3 HMGN1 IGSF3 MIDN DDX60 CACNB3 ZDHHC14 EIF1AY NEURL2 RABAC1 NCK1 CRTC2 CYBA MAPRE3 TTC27 PLEKHA3 MRPL12 ATG7 KYNU PARVG CNTFR IRAK1 GCA CAV1 TMED10 GNA14 TRIM11 SYK MICAL2 LGR4 TNIP1 PLEKHA6 SLC16A3 NAT9 NMB CD2AP CSK SOCS1 HAPLN3 CAP2 CLDN11 BASP1 CARD11 MRC2 ZNF668 ZFP36L2 SESN2 MFAP5 PLP2 GPX8 PIAS3 ADH5 MYOC ADH1B FURIN RASAL3 MMP9 TNC CFB HSPB8 PGM2L1 MAN2B1 CYTH4 CSPG4 FPR1 SERPINA1 SERPINE1 PVRIG PSMB5 ANAPC10 LGALS9 VAV2 RCN3 ETFA SYTL4 MAPKAPK3 SERP1 MYO10 ZFP36L1 RUSC1 CHMP5 EFNB3 RCAN1 MYO1F PCOLCE MBOAT7 MTF1 HIGD1A THAP10 XRCC2 NR1H2 CAPG DTX3 PDIA2 GNG7 NDUFB6 IRF8 GUSB SERPING1 ABTB2 DCBLD2 MSN OS9 CTSF CDC42EP3 SLC22A5 BLZF1 NCLN SEMA3G D2HGDH CCR1 NAMPT GPSM3 RDX GTF3C1 CD2 PLXNB1 DDX46 PNN CXCL13 ENO2 SLC45A3 BCAR1 CALU SOCS2 RGS19 WDR46 PLOD1 DENND4B HPRT1 SRP9 AEBP1 HHEX PIM1 GATA5 PGM5 TRAF3IP3 XAB2 C1QB BCL2L1 GNG12 KCTD3 DOK4 CYBRD1 SPOCK1 PHPT1 TGFB1I1 PCDH12 MXRA5 CXCL16 TBC1D15 LDOC1 CCBE1 SGCE TESK1 THY1 ATL2 TDRD1 LZTS1 TRIP10 DIAPH1 DYNC1I1 MMP14 SPNS1 TMEM140 P2RX4 FBRS DMWD BCAP31 DDAH2 CD33 BTBD1 CALCRL MYH9 PON2 KPNA4 TTC38 MXRA8 CAPZB SULT1C4 FCGR2A SLC61A1 COCH MPDZ COL4A2 TGFB2 KDSR KIAA2013 TEAD3 BAMBI OGFR MEGF10 HMOX1 SLC44A1 HS3ST1 ARRDC3 SPOCD1 MATN2 TPCN1 IFI16 COL4A1 SERTAD1 WDR19 METRN HSPA2 DUSP19 LRRC49 MCEE SEC13 PDIA5 PLEKHO1 STAT4 APCDD1L HSD3B7 GAS1 CSF1R LYRM2 PPP1R14C PACS1 TPP1 KITLG NQO1 CLCN7 SGTA FJX1 VAT1L METTL5 APIP CDC42SE1 ST14 ARGLU1 RHBDL2 LRP10 JSRP1 TTLL12 OSMR TSC22D1 PLCH1 SAP30L GAA ESRRA DCTN5 WAS ARHGAP9 ZCCHC24 CFL1 ALPP NDST1 ITGB2 MIB2 ITLN1 PMM2 SPTAN1 C1orf21 SND1 CLEC11A HS3ST2 SH3TC1 CYBB CLPTM1L TCEA1 EMILIN1 LRPAP1 MAP3K8 NELL2 IGSF21 PTGES EHBP1 BOP1 SRRM2 ACIN1 LYVE1 SLAMF8 RAPGEF4 MNT PSMG2 RAD21 TJP2 C3orf70 VGLL3 SORBS1 SLC11A1 CHST12 ARHGAP1 COL5A1 CNTNAP2 CD27 FOXD2 HTRA1 NEIL2 EIF3G MAD2L2 SLC25A6 ANKRD33 SH3RF2 ARHGEF19 ZNFX1 ATP1A2 ARHGAP24 ADCY6 SDCBP NOSTRIN SPP1 TEX2 GLO1 DRAP1 RERE ZNF14 CLK4 FKBP14 GMIP CA11 ITGAL GEM P2RY8 GRN DUSP8 ZNF503 SF3A2 FBP1 BCL3 STRN3 PI4KB SBNO2 PDPN C2 RAN NDUFB5 CD247 IGFBP2 FKBP10 ITPR2 RECK USP11 CPNE8 TSPAN3 FHL3 CXXC5 AGPAT5 RPL9 KCNN4 AP2S1 CCDC59 ANKMY2 OLR1 ZNF69 PLCB2 PPP4C GNG11 TECTA COL6A2 LIFR NDUFA10 CLIP4 INSIG1 TGFBR3 SESTD1 RAB11A SYDE1 DBP TMEM51 ATXN7L3 NISCH DOCK9 RBM42 INTS1 SOD3 MYO1G CD163 C1orf162 LTB MFGE8 RGS4 HOOK2 LPAR2 SEC61A1 DBN1 FGFRL1 ADH1A STAM2 CDKN2AIP LYRM1 DUS3L HAMP TM4SF1 POR CCL19 PRMT2IP RAC2 PLOD3 ACSL3 OXR1 WDSUB1 SEC11C TOP3B CHMP2B DPM1 EMILIN3 LPIN1 CGNL1 FREM1 IGSF10 GZMH CD4 TWF2 ARHGEF17 PDIA4 RHOT2 ZMAT3 TPM1 IPO13 SLC4A2 RPL36AL GALNT3 MDH1 PCGF1 SLC25A36 GNA15 BCAR3 ARL3 ZBTB7C NFKBIE RANGAP1 EIF3E PNPLA2 ABCB6 TAGLN3 MLF2 SEMA6C EVL COL1A2 RHBDD2 PFKP KATNB1 TBX2 LMF2 DDA1 IL2RB KISS1 SLC6A1 AMOT STAT3 DKK2 IQCK TREM2 FCER1G COG6 KAT2B RBMS3 RNF24 STX1A HNRNPA2B1 TMEM168 TIAM1 ITPKB CTSB CCDC146 PLRG1 GPR68 PAFAH1B3 ABHD12 TMEM63B GNAI2 LAPTM5 DMXL2 FAM3A NPY SLC5A8 CLDN10 AP1B1 VIPR1 SRM COL4A3 SNX33 CRY2 ATOH8 VPS35 SCAMP5 MAP4K3 SNRK DOCK8 IL7R ITGAX GDI1 ENPP2 TAF10 CDK5 GPAA1 LY6E AKAP8L SEC23A CDK4 HIBCH EHD4 RPRD1A COL6A1 STK36 IFIT3 TYW3 STARD10 DYNC1I2 PTGER1 SEMA3E ANGPTL5 COL3A1 MBD4 HLA-DMA SLC12A4 FAM3C GALK1 TMOD1 BSG HSD17B11 HNRNPU STT3B RAI2 TUBGCP2 HCLS1 C1orf54 APP SOST CHST14 STOM ZNF581 ARPC3 OSCAR RASSF7 CSNK1G2 RPS6KA4 ZBTB38 MASP1 RPL22 HCK BTK ID2 LAMC3 SPATA18 WHR1 TMEM176B RSL24D1 KIF1A SYMPK UTRN S100A16 CCNI PACS2 PLEK NPLOC4 ATP13A1 TNFRSF4 CA3 NUDT14 DOCK2 SEMA4D MED25 LONP1 XPO6 RELN GATM CEBPA YPEL3 FAM107A SNRNP70 VAV1 FAM20A PTPN13 IFI30 LAP3 CRABP2 GSN SIPA1L2 MIF MMP12 INPP1 C3AR1 CHST6 HLA-DQA1 ZSCAN18 SLC39A6 UBTD1 TMC6 CRTAC1 SLC16A10 NT5DC2 MMP11 EXOC3 B4GALT7 ACTN1 CD14 PPME1 B3GAT3 CCL23 TMEM214 TNFRSF12A PLEKHG4 MAP1S LYAR LMNA PAQR7 MRAS CKB PCNP CTSA ADAM8 TSPAN8 SURF4 NRIP1 GPR137B LRIG3 CABIN1 RGMA TECR PPP1CA MNDA GMFG CAV2 DDIT4L BST2 ABLIM1 PIM2 PLA2G15 TRPC4AP GZMA SLC17A9 ST3GAL4 SUPT16H NFIX SEMA3B PYCARD PTRH1 NFE2L2 EXOSC6 COXFA4L2 ZNF358 CHPF FSCN1 ACP2 S100A8 PLXNA3 SYT11 CCDC86 PSMC1 MMP7 MDFIC ITPR1 PTGDS ACOT4 UST NR2F2 PRSS35 FCN1 SMARCB1 IRS2 ARMCX1 RAB28 ARHGEF2 LRP1 EFHD2 YPEL2 STXBP2 RPUSD1 EIF1 TMUB1 ARID3A DPYD PNMA2 AFF1 NAALADL1 PGF STEAP4 FNDC4 SLC27A1 CSDC2 GOLIM4 C1orf216 CD84 DAPK3 CAPNS1 ZNF324 PREB PIGT CTNNAL1 EIF4A2 EMP3 NES IL11RA UPF1 IFT74 UBA1 GXYLT1 GULP1 GPBAR1 SLC35C1 COL5A2 FKBP11 GZMK FOXS1 VILL RAD23A TRIB2 BNIP3L TBC1D10C MORC3 ANKRD50 SLC25A1 NGRN NCKAP1L HOMER3 CD58 SLC25A19 AXL COL6A3 ITPA PID1 CYP27A1 DNAJC7 LYPD6 RGS16 AQP9 SLC35F5 SCYL1 KDELR3 CD6 IGFBP7 GK5 WDR13 TSPYL5 HDIP1 IL10RA LXN DBNL DCN PMM1 FBXO2 RANBP3L APOA1 MMD ZCCHC9 SDC4 RHOBTB3 ATP6V1B1 DGKQ TIMP4 RPRML TRIM22 PRTFDC1 LMAN1 RNF149 RBP1 DNM1 SLC2A5 FRMD6 IGLL1 SHC4 OSGIN2 MGAT1 EIF4G2 RHOU ASNSD1 ANKRD46 AMD1 NUP160 SNAI2 SDSL ISOC1 LUM ECM2 ITK COL8A1 RNFT1 CHMP1B TMED9 C1orf198 CXCL5 ABLIM3 PRMT3 GHR KLF10 FHL1 ARHGAP30 TOMM20 TMEM108 BMPR2 RSAD2 CCDC102A TMEM160 UBLCP1 PDE4D WASF2 OSBPL5 PTAFR PCSK7 ASS1 HAVCR2 THOC6 AP2A2 LZTR1 ACOX3 DLG4 SHKBP1 SLC1A4 ATP6V0D1 NME3 BRD3 ECHDC2 GNA11 ARF4 SRGAP1 WBP2 KRT17 LMOD3 CHODL ZNF577 MYO9B STAB1 ZEB1 SPRY2 MYO1D REM1 IGFBP4 RHOD ACTR2 ADAM9 EIF4E2 SPSB1 NDFIP2 ZNF763 GPR84 MICAL1 PSMD2 ALDH3B1 GGTA1 NRSN2 FAM20B BIN1 CRLF1 ZFHX3 PRDX6 CTDSPL IFIH1 AFF4 NAP1L5 KIFC2 FLII SSTR2 PLSCR1 P4HB CLEC4G TRAM2 TMEM100 CHPT1 CD72 ATP6V0B UBXN6 MEIS2 EIF2A C1QTNF6 DDB2 NRBP1 TXN C1orf122 CGRRF1 NUP188 LRRFIP1 CHST3 STAT5A AHNAK2 SHISA5 SGSH TRIP6 CST6 GAP43 RPL15 MORF4L2 HPS3 HADH GFPT2 PHYH CHFR EIF3M JAK1 LYZ PGAP3 FGF2 CORO1C MAPK13 AHCY SLAMF6 ZNF428 CD37 VAT1 RNASE6 ACP1 ST3GAL5 FSTL3 AP1S2 SIN3B PRCP ATP1B1 ANKRD12 HNMT TNFRSF1B LYPLAL1 SULF1 FPR3 EDIL3 LTBP1 NUP93 ENOPH1 TRIM26 ENO1 SCPEP1 SLCO2B1 PCMTD2 IDH1 JOSD2 NME4 SHROOM4 CAPN1 PTOV1 GNE UBA3 CD53 MTHFD1L ARHGAP21 TNFRSF11B EIF4E3 BTBD3 SAFB2 TMEM134 NAALAD2 NEU1 STX10 IRF2BP2 CCDC85B ITLN2 FERMT3 DRAM1 CLCF1 MCM5 ZMYND15 BEX2 SLC16A9 TEF S100A3 RB1CC1 DPP9 CDC50A CAT ARPC1B CETN2 PDE3B CD300A PLAUR STIP1 CD93 SUCLA2 SFRP1 SH3BGRL3 CHRD TRPV2 CASD1 FOXRED1 PPTC7 SLC35A1 IMMP2L TUFM CIC PFN1 ZNF217 MGST1 TMEM158 VSIG4 FOXO1 S100A11 FAM13B HDGF CLIC2 GBE1 ACTR6 CCNC CLEC3B GBF1 NAGK E2F4 E2F2 SLC12A9 ANPEP GBGT1 COMMD10 MAN1A1 TNFRSF1A PPP1CC ARF3 M6PR CRIP2 FHOD1 CCT6A TMEM119 RPF2 FZD2 S100A9 ITGB7 HSPB6 ADAP2 GPC1 SETDB1 OAZ2 AIP MSRB3 MACROD1 VAMP7 SAP18 TRIB1 DPY19L3 SH3PXD2B TACC3 COL1A1 CSF3R MBTD1 LY86 MRPS31 NIPSNAP1 CA12 ZRANB2 CHD4 PNKP PLCE1 MYOF PLEKHM1 ANKRD29 RHOB ENPP4 TM7SF2 LMO4 CTXN1 NR3C2 NKAIN2 ELK1 TFPT GZMB ELF4 TCEAL2 MFSD11 SAC3D1 PDGFRA RNASE2 ANKRD49 CBX5 DLD MID1 CD300C GHITM VMO1 ZC3H12C GLT8D2 ARHGAP4 INPP5B NDFIP1 TWSG1 NUDT18 CERCAM GPD1L HEATR5A PPA1 IDH2 PLEKHA4 LYSMD2 BKGD VBP1 DEF6 SETBP1 DTWD1 CCND1 SYT12 HLA-DMB RAB5C DNAJB6 KRCC1 RLIG1 PHLDA2 PDXP C11orf24 AP2B1 CDKN1C MAPK8IP3 ABCE1 NFKBIA ITGA11 PCM1 CRBN REEP3 ZNF500 PSMD10 TP53I13 TBC1D2 RUNX1 ATP6V1B2 PDCD1LG2 CAMK1G CRLS1 PSD4 CHST7 MT1F LRRC32 MYD88 LRFN5 SNX1 ITPR3 SERPINF1 CD7 NUDCD3 COPZ2 CREG1 IL17D SCGN TRIM47 TBC1D2B SKP1 TNFAIP6 PLAU FCGR2B SASH1 HNRNPH1 TBC1D23 ETFDH LACTB2 REEP5 TMEM106A LRP1B RAI14 TFPI GNG2 PITPNM1 ANO8 MAN1B1 PSMA3 CHSY3 PGRMC2 HSD11B1 LARP4B CXCL12 DMTF1 ZNF773 NTHL1 GAPDH HNRNPH3 ICAM3 GOLGA2 KIF21A RRP15 RGL1 SNAP91 VPS37B DGCR2 DIO2 CNN2 NIP7 FAT1 EFEMP1 PRDX3 ARL4C RAB3GAP2 C1QA EIF1B ZBTB17 S1PR1 ZDHHC12 MAP4K1 ABCF1 STK38 AKNA CTHRC1 AUTS2 ZNF10 LSG1 SERPINH1 NEK6 AGPAT2 TMEM14B TIMP1 LRP11 CHRDL2 LIME1 SDHD TSHZ3 TSPAN7 KCTD13 C5AR1 TBPL1 ACSS1 BRIX1 IL18RAP SCOC KIF5B ARHGEF3 ATG2A THOC5 PODXL2 SLC29A3 PRPF3 SCAPER PILRA MAGT1 TSPO FZD9 NUMA1 HYOU1 PLXNA1 PTPN11 SCARF2 PYGL RAB11FIP2 AVEN AIF1 CD248 STMN2 NME5 TMEM200A LRFN4 PRNP MRPL2 TTYH3 CHST9 G6PC3 ESR1 PLA1A C1S CDC42EP5 NKG7 PROM1 SPTBN1 CKAP4 UNC5B ACADL SCARA5 PTK7 TBC1D17 NDUFA12 NFIA SEMA4A USF2 UBQLN3 XPOT UBAP2L ABCA8 FN1 CD52 HAND2 COL15A1 TAF2 KRT74 TSPAN12 SPI1 STAM ECM1 SUB1 ANKRA2 DNAJB4 DUS1L SPCS3 SPHK1 LINGO1 NPL MGRN1 PCF11 SRP14 LIG1 TXNIP TIA1 RPL26 TMEM209 NWD1 KLRB1 COBL PLEKHH3 PLLP CARM1 ADRM1 SLC20A1 BOK SHMT2 ARPC5L HERC4 RNF144A SLC25A27 PIK3CD LIMCH1 MXD4 CALCOCO2 ART4 MAST3 CDO1 JMJD1C TREM1 PMP22 ZFPM2 GLRX3 MVP EMILIN2 GPI MTNAP1 IRF3 CD8A ZNF394 GADD45A ALDH1A1 PRND ABHD3 EOMES IBSP STXBP3 ZFAND6 TRAPPC9 DUSP23 MC1R PIGK AGTRAP PBX3 CSGALNACT2 HCST DEK BMX CEACAM1 CCNG2 WBP4 TMEM126B ZNF83 AUH YME1L1 CD48 AP2M1 ERF B3GNT2 ANGPTL7 OPTN BET1 ACAP2 ZNF22 CEP164 LDHB RRAS2 SMTN PABPC1 UNC93B1 TMEM165 TPST1 TMEM222 LAMB2 ASGR1 ANTXR1 ALDH2 RHOG TLR4 TMEM54 DENND2D VASN LCP1 TLE1 MED30 FST TRIM28 ENOSF1 HLA-DOA SLC2A3 NYNRIN SNX4 SCG2 COL6A6 FAM117B CORO1A TMEM116 VPS28 ISLR LST1 ACTN4 LMBRD1 TMEM123 HOXB7 THBS2 WIF1 RUSC2 ABCA9 PKP2 PGRMC1 NCOA7 SOX15 PPIL1 CBLN1 CLIC3 NLGN2 PRELID1 PRRX2 HAT1 CHD8 RIPK2 COMP ARFGAP1 CNOT12 SGSM1 FGD3 ZNF526 HPR PLSCR4 INPPL1 BOC APEX2 IPO5 CLIC1 SLC35F2 OAT C6 CLEC5A MLEC RNH1 FLOT1 SLC1A7 EPAS1 SCO2 ARHGAP22 USP53 FAT4 CCDC125 TAGLN SNX2 TRIM61 DPY19L2 TSC22D2 EFNB2 REEP2 NOTCH3 MID1IP1 CDKN1B MITD1 MAP2K2 GDPD5 RIOK2 ZNF549 TMEM106B NUP107 FAP GBP5 LARP7 SWAP70 RFX1 PGLS ACADM FNDC1 ARHGDIA PSMC4 ACAT1 WEE1 TAF7 CPD LILRA3 GFM1 CLDND1 ESD TUBA1C HNRNPA0 CD3D MFAP2 CLPTM1 ZFAND2B PRAF2 CPEB4 PKD1 ANO6 EPHA2 METRNL SLPI FAM110B ITGA3 LMTK3 PNPLA6 LYN ALDH1A2 WASF3 NCF4 PPP1R13L CYB561D2 HES4 RBL2 FAM89B PELI1 OAF LAX1 REV3L OMA1 BEX4 CEP120 AOX1 SEC16A EMCN DUSP14 SPON1 ITGAM VPS29 C1QC PTPRCAP ANXA3 FES PYGB EXOSC8 BRSK1 SLAIN1 PDK4 RB1 RTP4 NAT14 MAN2C1 WDR82 CRIP1 PAQR8 AZI2 PPWD1 TSPAN4 CD28 CCL5 COTL1 IDUA MOAP1 TTC14 PPM1H ADAM10 TEX264 PIP5K1C PTMS NARF NTM LAG3 ZNF277 BEX5 SPOCK2 CPAMD8 OLFML2B PREX1 MAT2B PDLIM7 TM6SF1 C3orf38 NUDT7 ZFPM1 SETD1A CD74 SASH3 TMEM98 FAM43B SNF8 CALCOCO1 CTSD TPM2 NTS HK3 SMG5 HLTF CENPT AIG1 HERC5 FCGBP NGEF CRIM1 PIK3CB GNAQ ETV6 FAM20C VAMP2 KDELR1 CBX4 QRFPR FBLN7 RNF19B COPE PIK3C2A CD79A DGCR6L TBXAS1 CTBS SH3PXD2A ARF5 PEBP4 ALK TMEM14A LGALS3BP PRELP F5 AKR1C4 CXCR3 TMED5 PDGFRB KCTD20 PIAS1 NEK7 TIPARP TCEAL8 SBF1 EHD2 FLNA INPP5D CCR7 ZNF827 P2RX6 MAOA AMHR2 RAB2A SNTA1 BEND5 PLEKHO2 MAP3K12 INPP5E PCGF2 PLEKHM2 NCKAP1 ISOC2 GHDC PFKFB4 ATG16L2 FBXL15 FKBP15 SLC31A1 LRCH2 SNCA ZYX DNAJA1

Column: 41598_2024_75115_MOESM1_ESM.xlsx-Table_3-Unnamed_2
Genes (1133): CHCHD6 NSUN2 DHX30 SLC25A22 SQOR ETFA CRY1 TXNRD1 USP30 MCL1 ACOT13 SLC25A41 HIGD1A MIGA1 FIS1 SDHAF2 PAM16 EFHD1 MRPS18A PTCD1 GFM2 STOM SLC25A33 NNT NDUFS3 SPATA20 CMC2 COX6B2 PDK1 SPATA19 CRLS1 BCS1L TIMM13 ALDH18A1 NME4 COX7A2 NDUFB7 DLAT MRPL36 SLC25A11 MIPEP ETHE1 PGS1 SLC25A26 CKMT1A MRPL35 PC MICOS13 ALDH9A1 SLC25A29 PRDX3 MRPL11 YARS2 SDR39U1 COX10 SCO2 PARK7 SLC8B1 NEU4 LIPT2 SPR PNPLA8 BCL2L2 GCAT FHIT SUCLG2 NDUFS4 BIK FUNDC2 AARS2 NUDT2 MTG2 COQ4 MRM1 CSKMT NDUFC2 D2HGDH TOP3A ACO2 LACTB2 AK4 OXLD1 COX5A AHCYL1 ACACB AKR1B10 SIRT3 SPRYD4 VDAC2 EHHADH GUF1 PRKACA COMT NLN TDRKH PRSS35 IDH3G GTPBP6 AKR7A2 NDUFS5 SLC25A14 SNAP29 IARS2 TOMM20L TARS2 ARMC10 SLC25A40 NSUN3 FTH1 MRPL32 QDPR SPHKAP COA4 RPUSD4 HSDL2 MSRA MRPS18B COX11 CPOX NIPSNAP3B TMEM177 BCKDHB ATP5F1D PDF MRRF RMDN3 COA1 ATAD3B ATP23 MRPL33 PDP1 CISD3 NDUFA13 CKMT1B GSTK1 PDHA1 HSPA9 NIT2 OXSM NAGS POLRMT SUGCT MRPL3 TUFM ACSM2A CYP11B1 VARS2 DNAJC30 TIMM23 NDUFA10 IDI1 MCU NOA1 CHDH CYB5R3 DELE1 FAM185A ASPNAT PTGES2 SLC25A52 NDUFB9 MMAA FKBP8 SLC25A3 COASY PCCB GCSH SLC25A34 ME2 NIPSNAP2 ALDH3A2 UQCRFS1 HOGA1 MIMS2 CYP27B1 PRDX5 MRPL54 FMC1 METTL17 BCKDHA COX7A1 MRPS35 MRPL39 SCP2 IMMP2L MTX1 ETFB IDH3B FDX2 MTERF1 MT-ND3 HINT3 MRPS2 PDP2 SFXN5 RMND1 FASTKD3 MT-ND5 APOO PNKD METTL15 PNPT1 LONP1 MCCC2 NDUFA6 HSPE1 HARS2 COQ8B LIAS TIMM8B COA6 FPGS LYRM2 SLC25A1 SARS2 AIFM2 TMEM143 ACSF3 MTRFR SLC25A20 GTPBP3 ARMCX2 SOD2 SDHA ABCB7 ADCK2 MRPS11 MTRF1 TIMM17A DHRS7B FAHD1 ACSS3 GFER RCC1L BAX DBT LDHAL6B C2orf69 ECHDC1 HAGH MFN2 COQ2 NDUFB3 SOD1 CYP11B2 FXN STX17 MGST3 TIMM17B MRPL1 RTL10 NDUFAF2 MRPL41 TRMT1 ACCS SLC25A38 OSBPL1A RARS2 ETFDH TIMM10 PCBD2 TRMT10C SLC25A13 TFB1M TRIAP1 UCP2 HTATIP2 ETFRF1 TMEM65 COA8 NDUFB10 EPHX2 QTRT1 NDUFAF1 SLC25A19 ELAC2 UQCC1 FUNDC1 MCUR1 TIMM22 SFXN3 LETM2 TOMM22 SDHD IMMP1L SLC25A53 BOLA1 MICU2 ACOT7 SLC25A24 ACOT2 TTC19 FASTK MRPS34 ATP5MF MTIF2 MRPS15 LDHB ACOT9 COX16 HTRA2 MRM2 ACAA1 VDAC3 GPD2 MRPL4 ALDH1L1 SND1 MRPL12 ALDH2 GPAM SLC25A37 AURKAIP1 TXN2 ATP5ME MCEE MPV17 SDHAF3 MRPL51 PRXL2A ABCB8 SDHAF1 MTIF3 PARS2 UCP1 CEP89 GUK1 HSD17B10 MRPS27 QRSL1 MT-CO1 DLST NDUFA7 NAXE AADAT ADHFE1 SLC25A15 DHODH MTO1 ABCB10 DNAJC11 FBXL4 PITRM1 MRPS23 SLC25A6 POLB SHMT2 NDUFA3 PXMP2 AIFM3 AGK CLYBL MTERF4 GPX4 UQCRQ PABPC5 ACADS ISCA1 PLGRKT SETD9 ARL2 MTPAP OXCT1 PET100 NLRX1 NDUFA1 PIGBOS1 SUCLG1 TRIT1 SYNJ2BP SEPTIN4 GSR NADK2 ATP5MG ATP5MK PRELID3A BPHL DMGDH COX17 HAO2 SUOX PYCR1 TIMM44 AK2 PRKN AIFM1 ENDOG STOML2 PDPR DUS2 SPG7 MECR MRPL47 THNSL1 MPV17L PRDX2 NBR1 MSRB3 MT-ND2 GATC ACSM1 MRPL40 CHCHD4 BNIP3L MICOS10 TRUB2 ALDH1L2 CDK5RAP1 NARS2 MGST1 PMAIP1 TOMM5 POLG2 BOK SLC25A48 PDK4 GPT2 SLC25A25 ALAS2 GTPBP10 UQCRB PLPBP MRPL44 FTMT TRMT5 AK3 DHRS4 FARS2 SLC25A18 MRPL45 STAR KYAT3 MRPL22 TOMM40L DMPK NDUFB8 TMEM205 MRPL23 COX7B TRMT2B NUDT5 WARS2 FKBP10 NDUFAF8 TWNK BID SLC25A21 HMGCL MPC2 NDUFA5 BAD ATP5F1A AMT PIF1 NDUFV3 TSPO MRPL2 YBEY MIEF1 MTG1 HCCS MRPL28 ERAL1 KMO TOP1MT ADCY10 SLC25A4 MRPS22 NDUFB11 TIMM21 ARMCX6 SPHK2 AGMAT DECR1 MRPS24 LRPPRC COXFA4L3 MRPS16 RAB24 CHCHD3 MRPL55 DARS2 TOMM20 ALDH4A1 MRPS21 MRPL38 C1QBP UQCR11 MRPS12 PHB2 ATP5MC2 MRPL17 SDHAF4 SLC25A12 LETMD1 PHYH ADCK5 MRPS10 FASTKD1 TACO1 RPUSD3 SERAC1 PXMP4 CARS2 OTC GLDC ACP6 GATD3 MTFR1L PGAM5 MRPL49 DHRS2 MPC1 TOMM7 MMADHC PDHX FABP1 PCCA PDSS1 DNAJC28 SLC25A16 XPNPEP3 SLC25A5 MAOA TIMMDC1 COX8C PTCD2 ATPAF1 PEX11B COXFA4 CCDC51 ATP5PF MGARP VWA8 UQCRH CISD1 BAK1 AUH ACSS1 COX18 GADD45GIP1 FDX1 L2HGDH PNPO OCIAD1 PTRH2 NIPSNAP1 HMGCS2 NDUFB1 SLC30A9 HADHA STYXL1 LYRM7 PPA2 ATAD3A MTHFS NTHL1 NDUFS6 ACOD1 AMACR ALAS1 HEMK1 ACSM3 MRPL57 PTGR3 C5orf63 COX7B2 TAMM41 HINT2 PYCR2 TMEM126B AGXT2 GLYCTK EARS2 GPAT2 ANGEL2 GLS2 OXCT2 COA3 MAIP1 CRAT GRHPR CMPK2 ATP5PB COQ8A PPTC7 PRODH2 COQ6 MRPS5 NDUFS8 REXO2 MRPL16 CHCHD10 PREPL DMAC2 NRDC ACLY MRPL14 MT-ND6 COX6C LYRM1 PMPCB SLC25A45 IDH3A DNAJC19 SLC25A36 RIDA MMUT TXNRD2 PDHA2 MRPL53 SELENOO ACAT1 TFB2M LYPLAL1 GLUD1 NDUFAF7 LIG3 CLPB LAP3 C15orf61 DTYMK ATP5F1E BCL2 SLC25A32 PDSS2 PPOX POLDIP2 FASTKD5 MRPL43 MFF ALDH5A1 ACSL6 SMDT1 TOMM34 NT5DC2 TFAM PUSL1 SARDH MUTYH AFG3L2 LACTB DGUOK DCAKD ACAD8 CA5B HDHD3 ISCU MIEF2 NDUFAB1 SMIM8 FASTKD2 CHCHD7 BCKDK PRIMPOL TOMM6 PISD TOMM70 ACSL1 GOLPH3 PAICS MRPS33 BCL2A1 NFS1 ALKBH7 TRMU SLC25A30 MRPS30 MRPS7 MRPS17 TSTD1 HIBCH NDUFC1 PRELID1 YRDC OPA1 COMTD1 NDUFB2 DHTKD1 DLD MRPL18 APEX1 OSGEPL1 IDE AFG1L NDUFAF4 BLOC1S1 ALKBH1 NDUFS7 LARS2 ISCA2 COX6A2 CHCHD2 SLC25A10 RHOT2 CPS1 DMAC1 TIMM50 MT-ATP8 HSPD1 SIRT5 NUDT6 NME3 GARS1 NT5M MTRF1L IVD OXA1L IBA57 TIMM10B FOXRED1 TOMM40 KARS1 FH MT-ND4L NDUFB6 NAXD MCUB MT-CO2 PDK3 MTCH2 PRELID2 PUS1 MRPL15 FAHD2A OXR1 PANK2 TEFM DNAJA3 PYURF MCRIP2 FDPS FECH MT-CO3 ACAA2 DHRS1 LYRM9 ARMCX3 RAB5IF MRS2 TRMT61B MTHFD2 OGG1 DCXR MTFR2 MYG1 NSUN4 CYP27A1 COQ10B CPT1A GLS HPDL OCIAD2 BBC3 NFU1 SFXN2 MRPL24 NUDT19 IDH2 ACAD10 PDE12 HIBADH SLC25A44 ATPSCKMT NUDT8 PRORP MTARC2 PRDX6 NUDT13 TRNT1 MT-ND1 MRPS9 MTHFD2L MRPL48 COX6B1 SPTLC2 SDHB MACROD1 MRPL13 TIMCC MTFMT THEM4 MICU1 THG1L MMAB PMPCA TMEM14C CLPX HSCB ARF5 CMC4 MRPL46 MRPL52 LDHD CASP8 VPS13D NDUFB5 GDAP1 SPIRE1 SLC25A27 PDHB COQ9 PET117 AASS OGDHL SLC25A42 COX4I1 PTPMT1 PPIF ATP5MC3 KGD4 ATP5IF1 ABCB6 MTERF3 MISO1 MSRB2 ABAT SIRT4 GLYAT ECSIT NDUFS1 PRDX4 MT-ATP6 MCAT SERHL2 BDH1 BCL2L10 TIMM29 EXD2 ACADM LYRM4 TK2 ABCA9 DBI AGPAT4 NIF3L1 GLUD2 ACAD9 ACADSB COQ10A VDAC1 MTHFD1L FDXR NDUFS2 CYP24A1 ATP5PO MT-CYB COX4I2 RECQL4 HTD2 MIGA2 MRPL10 EXOG FASN POLG GLRX5 GLOD4 GFM1 RNASEH1 APOOL AGPAT5 MRPL58 MRPS6 GSTZ1 RPIA BCL2L1 LYPLA1 HEBP1 RFK ATP5MC1 HDHD5 SAMM50 MRPS14 ISOC2 PPM1K NDUFA11 NUDT9 MDH2 MCCD1 SMIM20 MRPL37 CASP3 PDE2A CRYZ NDUFAF6 MRPL20 UQCR10 AGXT TCAIM MRPL21 NDUFAF5 ADCK1 RSAD1 MOCS1 HADHB CS TSFM COX7A2L UQCC2 TRAP1 TIMM8A SLIRP MRPS28 NDUFA2 MRPS18C DNAJC15 NDUFA9 MALSU1 RDH13 ABCD2 MGME1 COX8A DNLZ BNIP3 NDUFV2 CHCHD5 MAOB ETFBKMT MARS2 SLC25A47 CPT2 ABCD3 ANTKMT OPA3 NIPSNAP3A ECHDC2 TIMM9 GRPEL2 MRPL42 SFXN4 COQ7 GRPEL1 CYP11A1 BCL2L11 HIGD2A SLC25A46 CYC1 FASTKD4 MRPL34 CHPT1 MTCH1 C8orf82 SLC25A23 SLC25A31 MARCHF5 SLC25A35 SFXN1 CPT1C METAP1D NGRN ATP5MF-PTCD1 MTFR1 UQCC4 MAVS YME1L1 CROT COX20 UCP3 AKAP1 MICU3 GATB MTX3 CMC1 IFI27 STARD7 MTERF2 GATM NDUFA8 NMNAT3 MPC1L ATP5F1B PARL NME6 COX6A1 SCO1 COA5 GHITM ACAD11 ACADVL TMLHE ABHD11 RMDN1 ME3 MUL1 DNM1L PDK2 CAT ECI2 NIT1 OMA1 GCDH DDX28 ACOT11 MRPL50 ALDH1B1 GPX1 ACSM2B POLQ MTARC1 ABCD1 COA7 SLC25A39 TMEM126A HADH NDUFA12 CYCS MT-ND4 GRSF1 SUPV3L1 MRPS31 OAT PTRH1 SUCLA2 OXNAD1 GOT2 PINK1 ATP5PD CPT1B CCDC127 THEM5 TMEM186 CBR4 GLRX2 MRPL19 AKAP10 DMAC2L MPST CHCHD1 TMEM11 C6orf136 DAP3 COX7C ALDH7A1 ACSF2 PCK2 RBFA CA5A SLC25A43 SDSL COQ5 DUT BOLA3 ECHS1 CYB5B IMMT HINT1 HSD17B8 OGDH PTCD3 DNA2 ATPAF2 ARG2 RDH14 UNG COQ3 MTFP1 COX19 MRPS25 ACADL NDUFAF3 LETM1 COX5B NOCT RTN4IP1 UQCC3 ECI1 RHOT1 FAM162A NDUFB4 MRPL27 MIMS1 DNAJC4 PLD6 METTL5 TMEM70 ROMO1 ABHD10 MRPL9 MRPS26 MFN1 ATP5F1C COX15 ARMCX1 NDUFV1 ALDH6A1 LIPT1 PRELID3B PICK1 PLSCR3 ECHDC3 DIABLO ATP5MJ NUBPL MTRES1 SDHC CBR3 HSDL1 NT5DC3 MYO19 PHB1 UQCRC1 ECH1 SLC25A51 CLPP FLAD1 BCL2L13 ATAD1 DGLUCY SLC25A28 CCDC90B MLYCD MRPL30 CKMT2 PRODH ACSM4 HSD17B4 COX14 BCAT2 SURF1 MTX2 ACSM5 CASP9 MPV17L2 MIX23 METTL8 MRM3 METTL4 TST ACACA BCO2 MCCC1 UQCRC2 SSBP1

Column: 41598_2024_75115_MOESM1_ESM.xlsx-Table_3-Unnamed_14
Genes (1062): SLC25A53 MRPL50 DTYMK MTIF3 PYCR1 CLPB MRPS31 VDAC3 BPHL SLC25A36 MTFR2 COQ3 ALDH7A1 MRPL19 FARS2 DNAJC15 TOMM20L IMMP2L FH PHB1 GUF1 COX7A2L MRPS2 OSGEPL1 OAT GDAP1 PIF1 YARS2 COA7 NME4 COX5A SPR ABCB8 PTRH2 BCO2 LYPLA1 TOMM34 MACROD1 SLC25A23 COX8A IDI1 DECR1 MIMS2 PYCR2 MTO1 NME6 SPTLC2 NSUN4 GRPEL2 RPIA FASTKD5 SETD9 PDHX CHCHD5 ACSL1 PDSS1 GLOD4 GPAT2 CKMT1B COA1 ARMCX1 VWA8 ISCA1 RPUSD4 MUL1 COQ4 PDK1 UQCC3 L2HGDH IDH2 NDUFB8 NDUFS7 MUTYH MIGA2 MGST3 HEMK1 FHIT NSUN3 ATP5F1C TOMM20 SLC25A4 HARS2 OMA1 MRPL33 CCDC51 CPT1C NIF3L1 SDHD NAXE AKR1B10 MCRIP2 NDUFB6 CKMT2 MPV17 DDX28 MRPL34 ATP5F1E SCO1 ARL2 MTX3 TIMM44 SPIRE1 SPATA20 MCUB AHCYL1 NNT GFM1 FXN MRPS18A GATB TRMU SLC8B1 NDUFB4 THEM4 OTC AK4 SEPTIN4 DLAT PHYH MTHFS YBEY MMAA COA3 NMNAT3 ALDH18A1 ARG2 AKAP10 AKR7A2 BCKDHA TIMM29 SPHK2 COA4 PCCB CROT SLC25A10 HOGA1 SFXN2 FPGS DNAJC11 ATP5PO BID ACSM5 ALKBH1 LYRM9 PDE12 SLC25A35 MSRB3 TRNT1 DMPK SND1 MRPL21 TMEM186 MIGA1 CYP11B2 CAT PREPL IDE COX19 SUOX MTRES1 BCL2L1 UQCR11 ATP5MC1 AIFM3 CYP27B1 ECHDC2 MRPL17 UQCRFS1 MRPL9 NDUFV1 PITRM1 SCP2 ATP5PF SLC25A51 NDUFS5 PTCD2 MRPL12 LARS2 SMIM8 NT5DC3 TRMT10C DNAJC19 PLPBP CPT1B COX11 XPNPEP3 VDAC2 TXNRD1 COX7B DNAJC30 MPC1L TK2 FKBP10 TRAP1 GLUD1 MRPL24 IDH3B MRM2 ACOT2 COQ2 PNPT1 ELAC2 HSDL1 PTCD1 COASY VPS13D PRDX4 SUGCT MTHFD1L PNKD HTD2 IMMT UQCC4 FTMT FABP1 GTPBP6 ME3 TIMM17A PRDX5 MRPL37 LYRM7 NDUFB10 OXR1 CRAT FTH1 SLC25A46 MRPS5 MRPL46 ARMCX6 MAOA CHCHD7 ARF5 ATPAF1 POLB BIK ACSF2 ATP5MC2 COX6A1 MRPL58 SLC25A27 SDSL COQ8A SLC25A22 BCAT2 FASTKD4 NT5DC2 CRLS1 ATP5MC3 COA5 HIBADH COA8 MRPS15 CBR3 COX7C STAR NSUN2 FASTKD1 SLC25A34 DHODH MTIF2 THNSL1 GLRX5 MRPS24 MRPL53 MTFR1L PTGR3 MRPS25 RHOT2 POLDIP2 GADD45GIP1 BBC3 MPC2 PARS2 DCAKD COX18 MIMS1 SLC25A14 MRPL39 NFS1 MSRB2 NDUFC2 SCO2 MRPS14 SLC25A31 ATP5ME MALSU1 PXMP4 ATP5PB NIPSNAP1 PEX11B HMGCL CKMT1A GCDH HINT2 AUH NUDT8 PHB2 LDHAL6B METTL4 SLC25A5 POLRMT BNIP3L MRM3 MRPL30 IDH3A SNAP29 MTRF1L MRPL20 MRPL14 ALDH3A2 D2HGDH LIG3 LETM1 NUDT6 MRPL48 PDE2A MRPS6 MCEE GLYAT C8orf82 RIDA MRPL47 PDHB AIFM1 OXCT1 DIABLO SLC25A37 CASP9 NDUFA13 COX5B COA6 HTRA2 ETHE1 SLC30A9 RAB5IF SLC25A21 COQ10A MTERF1 ARMCX3 HSD17B4 ACAA2 PDF RPUSD3 MRPL40 OXLD1 TRIAP1 PLD6 FASTK STX17 SLC25A33 TIMMDC1 OGG1 PINK1 GSTZ1 OXA1L SLC25A40 LONP1 TFB2M SLC25A44 SLC25A28 MRPS9 BCL2 METTL8 GOLPH3 MTG2 BCL2L10 APEX1 ACSM3 SLC25A29 SLC25A52 ACOT9 BNIP3 ABCB7 RDH14 TMEM177 MICOS13 MDH2 HAO2 UQCR10 SDR39U1 TIMM23 HINT3 KMO PDP2 DBI COXFA4L3 ERAL1 FKBP8 PGAM5 PARK7 DARS2 LYRM4 GTPBP3 UQCRH MPV17L2 NUDT9 NDUFS6 SDHAF2 STARD7 SLC25A32 TFB1M MECR MRPS35 NIT2 GTPBP10 ATAD3B NDUFAF5 ECHDC3 RMDN1 TOMM70 NDUFA12 ALDH5A1 EARS2 ATP5PD MRPL11 ACAD10 MFN2 PTCD3 ATP5MF-PTCD1 CYB5R3 HIGD2A TMEM126B TOMM7 GRPEL1 OGDHL TOMM5 MTFR1 UQCRQ TIMM21 SFXN4 MLYCD PPA2 EPHX2 HMGCS2 LACTB AURKAIP1 FLAD1 BOLA1 SIRT4 ETFRF1 MRPL36 BAX LYRM2 SIRT3 NDUFAF2 NDUFA10 ALKBH7 PRELID1 MRPL15 CYP11B1 MGST1 SLC25A19 COMTD1 PCBD2 RTL10 FMC1 LRPPRC CHCHD4 PISD CPS1 MTHFD2 MCAT NDUFA7 C2orf69 RNASEH1 SDHAF1 COX7A1 MRPL43 KYAT3 SLC25A18 MAOB TAFAZZIN DGLUCY MRPL38 ACCS STOM SDHC TMEM205 SLIRP SPATA19 SPG7 SIRT5 PDP1 GPAM CYB5B MICU3 MRPS28 AK3 ALAS1 PPIF NDUFAF7 COX14 TOMM40L ASPNAT MRPL35 IDH3G COQ10B MMADHC SFXN1 MCUR1 ABCD3 MRPL32 TIMCC MTHFD2L ACAD9 COX6B2 NDUFV3 NDUFA8 THG1L GPX4 TRMT1 RMDN3 WARS2 NFU1 MTPAP UCP2 SERAC1 MTERF2 CHCHD2 DMAC2 BCL2L13 GLRX2 CRYZ EXOG CPT2 HADHA NDUFAF1 PRDX6 DMAC1 ACLY GCSH MRPL49 MGME1 PDHA2 SUCLA2 PPM1K MRPL22 STYXL1 SFXN3 AADAT RHOT1 DUT PLGRKT PIGBOS1 QRSL1 ABCB6 PRODH MRPL10 GATC HSD17B10 SLC25A39 COX17 CMPK2 TTC19 MRPL57 SLC25A42 GATM TSTD1 BCL2L2 ACOT7 CS FBXL4 TMEM70 DCXR SLC25A48 MTERF4 UQCRB COX6C NDUFA9 MFN1 GCAT MARS2 DHTKD1 GOT2 NARS2 ACAA1 RFK ECHS1 ACSS3 ETFA MTX1 MRPL13 COQ9 IVD SDHAF4 ATP5MG COX4I2 ABHD11 TIMM8A SPRYD4 TACO1 FASTKD2 ACADL SFXN5 MAIP1 MRPL41 NUDT2 CARS2 HSPD1 ANGEL2 ACSM2A RBFA DNAJC4 METTL17 MICU1 HPDL OXSM SOD1 ANTKMT GFM2 ABHD10 HADH SUPV3L1 MRPL2 METTL15 CPOX TSPO MTX2 ACADSB MRPL42 ATP5MK DLST ABCA9 ATP5F1B NDUFAF6 PRELID3B ETFBKMT ADCK2 UQCRC2 MTFMT DHRS7B PRELID3A IMMP1L SUCLG1 ACSM2B ECI1 BCS1L CPT1A NIPSNAP3B AKAP1 DHX30 ACSF3 BAK1 FAHD1 COX6A2 C15orf61 NDUFA5 MTARC1 APOO PXMP2 TIMM10B TIMM8B MRPL51 MIPEP PNPLA8 CCDC127 FASN PRELID2 HSCB LETMD1 TXN2 AGXT2 NGRN UQCC2 OCIAD2 ETFB CISD1 GPD2 SLC25A3 PDHA1 NDUFA11 USP30 HCCS MRPS33 UCP3 FOXRED1 PUSL1 TST DGUOK SLC25A45 NDUFB7 ATP5F1A PCCA TIMM10 ENDOG SERHL2 AFG3L2 PMPCA AGMAT DHRS2 CA5A MRPL4 GPT2 HIBCH BOK FDXR MCU MRPS21 NIT1 NDUFS2 PET117 C5orf63 MRPS26 MTRFR BLOC1S1 PMPCB CYCS DELE1 ACAD11 DMGDH CYC1 SELENOO BCKDK FUNDC2 SLC25A43 PTGES2 NUBPL ARMCX2 MRPS10 ACOT13 GATD3 POLG2 PMAIP1 TOMM40 MRPL54 TUFM COMT ATP5MF TWNK ISOC2 TOMM22 COQ6 ALAS2 SQOR QDPR BCL2A1 MRPL1 CMC4 IARS2 PRDX2 TIMM17B TXNRD2 CDK5RAP1 GLYCTK ATPAF2 RCC1L MPC1 OGDH TRMT2B LYPLAL1 SDHAF3 GFER MAVS CHCHD3 RAB24 COX7A2 FDPS PYURF CRY1 PPOX NDUFS8 OXNAD1 MRPS22 NDUFAF3 TMLHE CHCHD6 ALDH1L2 SLC25A15 MRPL3 MRPS18C KARS1 CCDC90B PDK2 MRPL44 MTG1 CMC1 HEBP1 ABCD2 TRUB2 DBT MMAB TFAM SMIM20 SLC25A41 SLC25A6 NADK2 TIMM9 CHCHD1 COQ7 ATPSCKMT QTRT1 MIEF1 PRDX3 PRORP FASTKD3 MTCH1 METAP1D SLC25A20 RTN4IP1 LIPT1 PDK4 NAGS BCL2L11 HADHB UNG SDHA GRSF1 CLYBL NOA1 PET100 IBA57 MRRF DUS2 AMT HAGH ACADVL MRPS7 SYNJ2BP EFHD1 HINT1 GHITM MRPS27 CSKMT ALDH1B1 NT5M MRPL55 ALDH2 CLPX LYRM1 MICU2 MPST AIFM2 TMEM126A NME3 NDUFB5 NDUFV2 NUDT5 ME2 TARS2 COX16 STOML2 MRPL28 PRXL2A UCP1 COX10 PNPO ACADM APOOL VDAC1 CEP89 MGARP PPTC7 ATP5F1D SLC25A30 MRPS30 HDHD3 HSPE1 HSDL2 SARDH TDRKH THEM5 FAHD2A TRMT61B FDX1 RARS2 UQCRC1 SPHKAP PABPC5 ROMO1 OXCT2 NLN SUCLG2 ECSIT MRPS16 MYG1 FUNDC1 SLC25A1 MCCC1 CHDH ACSM4 SLC25A13 REXO2 SLC25A38 NDUFS4 CASP8 YME1L1 LIAS SLC25A12 NDUFB11 ALDH1L1 MARCHF5 NUDT13 MMUT RECQL4 DLD MRPL27 AMACR MRPS11 ACSM1 PGS1 COXFA4 NIPSNAP3A NDUFB1 NRDC DNM1L SDHB LIPT2 POLG ACAD8 SHMT2 NDUFB3 PRODH2 COX7B2 CYP24A1 HIGD1A ACOT11 CLPP MTARC2 MOCS1 PRKN NDUFA2 MIX23 GUK1 NTHL1 BCKDHB TRIT1 ABCB10 ADHFE1 MCL1 COX20 METTL5 TEFM MTERF3 MRPS23 ALDH9A1 OCIAD1 FECH CA5B CYP27A1 NLRX1 ADCK1 MRPL16 ACACB GLDC MRPL52 SAMM50 NDUFA1 PDPR C1QBP PDK3 GPX1 RSAD1 TIMM50 ECI2 AK2 MISO1 UQCC1 COQ8B PTRH1 GLS2 PICK1 NDUFAB1 FIS1 LETM2 MRPL18 AARS2 DNLZ PDSS2 FAM162A GRHPR PC ISCU NAXD LDHB MFF GSTK1 ECHDC1 ADCY10 COX6B1 CHPT1 ALDH6A1 AASS ALDH4A1 CMC2 NOCT BOLA3 ACSS1 MTRF1 NUDT19 AGXT RMND1 PAICS ACOD1 NBR1 TOMM6 NDUFAF8 HSPA9 YRDC NIPSNAP2 AGPAT4 TMEM65 TMEM143 ACP6 MRS2 COX15 ETFDH ACAT1 SLC25A47 EXD2 TSFM ACSL6 TRMT5 ISCA2 GLS HTATIP2 MICOS10 OSBPL1A CBR4 MTFP1 TIMM13 MRPS34 HDHD5 ACADS POLQ TMEM11 OPA1 DAP3 BAD MRPS17 COX4I1 PUS1 SLC25A11 NDUFAF4 PRIMPOL PRSS35 GSR COQ5 FAM185A DNA2 CASP3 SLC25A25 NDUFC1 OPA3 GARS1 LACTB2 ABAT ACO2 TOP1MT FDX2 LDHD DMAC2L PANK2 ATAD3A NDUFB9 ATP5MJ EHHADH ABCD1 SLC25A16 AFG1L TCAIM LAP3 NDUFB2

Column: 41598_2024_75115_MOESM1_ESM.xlsx-Table_5-Unnamed_2
Genes (24): SDSL LDHB ACADM CHPT1 HADH NT5DC2 SLC25A27 ARMCX1 BNIP3 ECHDC2 NIPSNAP1 ACADL AUH ALDH9A1 MAOA MTHFD1L PDK4 PRDX6 BNIP3L LYRM1 SLC25A36 ALDH2 MGST1 PHYH

Column: 41598_2024_75115_MOESM1_ESM.xlsx-Table_7-Supplementary_Table7_The_results_of_SMR_analysis; 41598_2024_75115_MOESM1_ESM.xlsx-Table_7-Unnamed_2
Genes (8): ECHDC2 BNIP3 SLC25A36 AUH ALDH2 PDK4 LDHB ALDH9A1
